Paper: PMC10070453 (part 1 of 3)
Source: Rummagene, which extracts columns of genes from supplementary tables. Genes are given as human symbols even where the study used another organism, and not in the table's order.

Column: 41467_2023_36764_MOESM9_ESM.xls-Cluster_1_vs_cluster_0-Unnamed_0
Caption: showing that transcriptional differences between ventricular CMs located in the LV vs. RV are subtle25,2**6**  Supplementary Data 6
Genes (339): A2M, ABCA1, ACOT13, ACTA2, ACTB, ACTG1, ACTN1, ADAM23, ADAMTS19, ADAMTS6, AGL, AHNAK, AKAP12, AKR1B1, ALB, AMOTL1, ANK3, ANXA2, ANXA3, ANXA6, APOBEC2, ARF5, ATP13A3, ATP2A2, ATP5MG, ATP5MK, ATP5PD, ATP5PF, ATP5PO, ATXN1, B3GALT2, BASP1, BEX1, BMPR2, BNIP3, BTG2, BZW1, C11orf96, C1orf105, CAMK2D, CAPZA1, CAPZA2, CAV1, CAVIN3, CBX6, CCDC141, CD36, CDH2, CEBPD, CGNL1, CHCHD10, CHRM2, CIRBP, CKB, CKM, CKMT2, CLIC4, CLTC, CNRIP1, COBLL1, COL1A2, COL2A1, COL4A1, COX17, COX4I1, COX5A, COX6A2, COX7B, COX8A, COXFA4, CRYAB, CSDE1, CSRP3, CTNNB1, CUX1, CYB5A, DAD1, DBI, DCBLD2, DDX3X, DEPP1, DMD, DMKN, DOK4, DOK6, DYNLL1, EDNRA, EEF1B2, EGR1, EIF1B, EIF4EBP1, EIF4G2, EMP2, ENAH, EPB41L3, ERBB4, FABP3, FAM162A, FAM20A, FBN2, FHL2, FIGN, FITM1, FKBP3, FNBP1L, FNIP2, FREM2, FSTL1, FZD1, GADD45B, GAPDH, GJA1, GPC6, GPRIN3, GRN, HACD1, HAND1, HECTD2, HHATL, HIF1A, HIGD2A, HNRNPH1, HNRNPU, HS2ST1, HS6ST2, HSPA1A, HSPB8, HSPE1, ID1, ID2, ID3, IER2, IFITM3, IGF2, IGFBP5, IRF2BPL, IRS1, IRX4, ITGB1, JUNB, KANK1, KAT6B, KCTD12, KDM6A, KGD4, KLF6, KTN1, LAMA4, LAMA5, LAMC1, LAPTM4B, LBH, LDHA, LMO4, LRATD2, LRRC10, LRRC49, LRRC75A, LTBP3, MACF1, MACROH2A1, MAN1C1, MAP1B, MARCKSL1, MAT2A, MB, MCC, MCL1, MDH1, MDK, MDM4, MEF2A, MGP, MGST3, MICOS10, MIDN, MMP15, MOXD1, MPDZ, MRPL33, MT-ATP8, MT-ND3, MT-ND4L, MT-ND6, MYCBP2, MYH6, MYH7, MYH7B, MYL2, MYL3, MYL4, MYL7, MYLIP, MYOZ2, NACA, NAV1, NDUFA1, NDUFA11, NDUFA12, NDUFA13, NDUFA6, NDUFAB1, NDUFB3, NDUFB6, NDUFC2, NNT, NOP10, NPNT, NRP2, NUDT4, OBSL1, PABPN1, PAIP2B, PALLD, PALM2AKAP2, PCBP2, PDGFD, PDLIM1, PDLIM5, PEG10, PFN2, PHACTR2, PLS3, PLXDC2, POLR2F, POPDC1, PPP1CB, PPP1R12B, PPP1R14C, PPP1R3A, PRDX1, PRNP, PRSS35, PSME1, PTEN, RAB3IP, RBFOX1, RBIS, RBM20, RBM38, RBMS3, RCAN2, REEP3, RGS5, RNF19A, RPL10A, RPL13A, RPL18A, RPL21, RPL23, RPL23A, RPL24, RPL26, RPL27, RPL27A, RPL30, RPL31, RPL32, RPL38, RPL9, RPLP1, RPS10, RPS13, RPS15A, RPS18, RPS23, RPS24, RPS25, RPS27, RPS29, RPS6, RPSA, RTRAF, RYBP, S100A10, S100A4, SAP18, SCP2, SDHB, SEC63, SELENOH, SEMA5A, SEMA6D, SESN3, SET, SFRP1, SH3BGR, SH3KBP1, SLC38A1, SLC38A2, SLIT3, SMPX, SNU13, SOCS3, SORD, SOX11, SOX4, SPHKAP, SPTAN1, SPTBN1, STMN1, STT3B, SYNE1, TCAP, TECRL, TGFB2, TGM2, TIMP2, TNFRSF19, TNNC1, TNNI1, TNNT2, TNRC6B, TOMM7, TPI1, TPT1, TRDN, TSC22D1, TSPAN7, TTC3, TUBA1A, TXNIP, UBE2E1, UQCRB, UQCRH, VCAN, VCL, VIM, VMP1, WNK2, WNT5B, WSB1, XPR1, XRCC4, YWHAE, ZFP36, ZFP36L1, ZMAT3, ZMYM2

Column: 41467_2023_36764_MOESM9_ESM.xls-Cluster_1_vs_cluster_2-Unnamed_0
Caption: showing that transcriptional differences between ventricular CMs located in the LV vs. RV are subtle25,2**6**  Supplementary Data 6
Genes (270): A2M, ABCA1, ACTA2, ACTB, ACTG1, ADAM23, ADAMTS19, ADAMTS6, AK4, AKAP12, ALAS2, ALB, AMOTL1, ANK3, ANXA2, ANXA3, ANXA6, APOBEC2, ARF5, ARGLU1, ARLN, ATP1B1, ATP2A2, ATP5MK, B2M, BEX1, BMP7, BNIP3, C12orf75, C1orf105, C7, CAPZA1, CAPZA2, CAV1, CAVIN3, CCDC141, CCND2, CCT2, CD36, CDH2, CGNL1, CIRBP, CKB, CKMT2, CLGN, CLU, CMC2, CNRIP1, COBLL1, COL1A2, COL2A1, COL4A6, COX4I1, COX5A, COX7B, COXFA4, CPE, CRYAB, CSRP2, CSRP3, CTNNB1, CYCS, DBI, DES, DKK3, DOK4, DOK6, DYNLL1, EDNRA, EEF1B2, EGR1, EIF1B, EIF4EBP1, EIF4G2, ENAH, EPB41L3, ERBB4, FABP3, FAM162A, FBN2, FGF18, FHL2, FITM1, FOS, FREM2, FRMD3, FUS, G0S2, GADD45B, GAPDH, GJA1, GNG11, GPC6, GSTO1, GTF2A2, GUCY1A2, GYG1, H1-10, HACD1, HAND1, HHATL, HIF1A, HLA-C, HNRNPH1, HOXB2, HSP90B1, HSPA5, HSPB8, HSPE1, ID1, ID2, ID3, IER2, IFITM3, IGF2, IGFBP5, ISG15, ITGAV, ITSN2, JUNB, KCNIP2, KCTD12, KLHL31, KRT10, KRT18, KRT19, KRT8, KTN1, LAMA4, LAMA5, LAPTM4B, LDHA, LGI2, LIMS1, LMO4, LMOD2, LRATD2, LRRC10, MACROH2A1, MANF, MARCKSL1, MASP1, MAT2A, MB, MCC, MDK, MEF2A, MEIS2, MGP, MICOS10, MOXD1, MRPL33, MT-ATP8, MT-CO2, MT-ND3, MT-ND4L, MT-ND6, MYBPC3, MYH6, MYH7, MYH7B, MYL2, MYL3, MYL4, MYL7, MYOZ2, NAV1, NDUFA1, NDUFA11, NDUFA12, NDUFB3, NDUFC2, NPNT, NPW, NR4A2, NRP2, OBSL1, OLFML3, PABPN1, PAIP2B, PALM2AKAP2, PDGFD, PDLIM1, PDLIM5, PFN2, PGK1, PLD3, PLN, PLS3, PLXDC2, POLR2F, PPM1K, PPP1CB, PPP1R14C, PPP1R3A, PPP2R3B, PRDX1, PRDX4, PRSS35, PTEN, PTMS, RAB3IP, RBFOX1, RBIS, RBM38, RBMS3, REEP3, RPL21, RPL23A, RPL26, RPL30, RPL31, RPL9, RPS10, RPS13, RPS23, RPS24, RPS27A, RPSA, S100A10, S100A4, S100A6, SCP2, SELENOH, SEMA5A, SEMA6D, SFRP1, SH3BGR, SH3RF2, SLC1A4, SMPX, SORD, SOX11, SOX4, SPHKAP, SSR3, STMN1, STT3B, SYNPO2L, TCAP, TECRL, TGFB2, TGM2, TIMP1, TIMP2, TJP2, TMEM14B, TMEM176B, TMEM47, TNFRSF19, TNNC1, TNRC6B, TOMM7, TPI1, TPT1, TRDN, TSPAN7, UBE2E1, UQCRB, UQCRH, VCAN, VIM, VMP1, WAC, WNK2, WSB1, XRCC4, YWHAE, ZFP36L1, ZMYM2

Column: 41467_2023_36764_MOESM9_ESM.xls-Cluster_1_vs_cluster_3-Unnamed_0
Caption: showing that transcriptional differences between ventricular CMs located in the LV vs. RV are subtle25,2**6**  Supplementary Data 6
Genes (517): A2M, ABCA1, ACOT11, ACOT13, ACTA2, ACTB, ACTG1, ACTN1, ACTN2, ADAM23, ADAMTS19, ADAMTS6, ADD3, AGL, AHCYL1, AHNAK, AKAP12, AKR1B1, ALPK2, AMOTL1, ANAPC16, ANKRD11, ANXA2, ANXA3, ANXA6, APOBEC2, ARGLU1, ARHGAP21, ARL2, ARLN, ARMCX3, ATOX1, ATP13A3, ATP1B1, ATP2A2, ATP2B4, ATP5F1B, ATP5F1C, ATP5IF1, ATP5MC2, ATP5MF, ATP5MG, ATP5MJ, ATP5MK, ATXN1, B2M, BBX, BMPR2, BNIP3, BSG, BST2, BZW1, C11orf96, C12orf75, C1orf105, C6orf62, C7, CADPS, CALD1, CAMK2D, CAMTA1, CAPN2, CAPZA1, CAV1, CAVIN3, CCNI, CCNL1, CCT2, CD36, CDH2, CDKN1A, CELF1, CELF2, CGNL1, CHRM2, CITED4, CKB, CKMT2, CLIC4, CLTC, CLU, CNRIP1, COBLL1, COL14A1, COL1A2, COL2A1, COL3A1, COL4A1, COL4A6, COPS9, COX17, COX5A, COX6A2, COX6C, COX7B, COX7C, COX8A, COXFA4, CPE, CPEB2, CRYAB, CSNK1A1, CSRP2, CSRP3, CST3, CTSV, CUX1, CYB5A, DAB1, DAD1, DBI, DCBLD2, DDX17, DDX5, DES, DGKH, DGKI, DMD, DMKN, DNAJB1, DOK4, DOK6, DYNC1H1, DYNLL1, EDNRA, EEF1A1, EGR1, EGR3, EHD3, EIF1B, EIF3A, EIF4EBP1, EIF4G2, ELAVL2, ELOB, EMP2, ENAH, ENTREP1, EPB41L3, ERBB4, FABP5, FAM20A, FAM241A, FAT3, FGF13, FGF18, FGF7, FHL2, FIGN, FITM1, FLNC, FN1, FNBP1L, FNBP4, FNIP2, FOS, FREM2, FSTL1, FUS, FXYD1, GABARAPL2, GADD45A, GAPDH, GJA1, GLS, GPC6, GPR37, GPRIN3, GTF2I, GUCY1A2, GYG1, GYPC, H1-2, HACD1, HAND1, HAND2, HDAC2, HECTD2, HHATL, HIF1A, HIGD2A, HLA-C, HNRNPC, HNRNPU, HRH2, HS2ST1, HS6ST2, HSPA1A, HSPA1B, HSPB8, HSPE1, ID2, ID3, IER2, IFI6, IFIT1, IFITM2, IFITM3, IGF2, IGFBP4, IGFBP5, IRS1, IRX4, ITGA10, ITGB1, ITSN2, JUN, JUNB, JUND, JUP, KANK1, KAT6B, KCTD12, KDM6A, KDR, KIF1B, KLHL31, KPNB1, KRT19, LAMA2, LAMA4, LAMA5, LAMC1, LAPTM4B, LDB3, LDHA, LHFPL2, LMNA, LMO4, LMOD2, LNPEP, LRRC10, LRRC49, LTBP1, MACF1, MACROH2A1, MAP1B, MARCKSL1, MAT2A, MATR3, MB, MCC, MCL1, MDK, ME1, MEF2A, MFAP4, MGP, MIF, MOXD1, MPDZ, MRPL33, MRPL52, MRPS6, MSI2, MT-ATP6, MT-ATP8, MT-ND1, MT-ND2, MT-ND3, MT-ND4L, MTUS1, MYBPC3, MYCBP2, MYH6, MYH7, MYH7B, MYL2, MYL3, MYL4, MYL7, MYL9, MYLIP, MYOF, MZT2A, N4BP2L2, NCAM1, NDUFA1, NDUFA12, NDUFA2, NDUFA3, NDUFB1, NDUFB3, NDUFB4, NDUFC1, NDUFV2, NEBL, NES, NFE2L1, NNT, NOP10, NPEPPS, NPM1, NPNT, NRP1, NRP2, NUCKS1, NUDT4, OBSL1, OGA, OLFML3, OST4, PABPC4, PABPN1, PAIP2B, PALLD, PALM2AKAP2, PBRM1, PCBP2, PCDH7, PCSK7, PDGFD, PDIA6, PDLIM1, PDLIM5, PEG10, PFKP, PFN2, PGK1, PHACTR1, PHACTR2, PIN4, PITPNB, PKN2, PLAAT4, PLS3, PLXDC2, PNISR, PNN, POLR2J3, POLR2L, POPDC1, PPP1R12B, PPP1R14C, PPP1R3A, PPP2R3B, PRDX1, PRDX4, PRNP, PRSS35, PSD3, PSME1, PSME2, PTEN, PTP4A1, PTP4A3, PTPRD, PYGL, RAB3IP, RABGAP1L, RALYL, RBFOX1, RBIS, RBM20, RBM38, RBM5, RBMS1, RBMS3, RBMX, RBX1, RCAN2, REEP3, RGS5, ROMO1, RPL10, RPL14, RPL21, RPL22L1, RPL23, RPL23A, RPL26, RPL30, RPL31, RPL32, RPL34, RPL35A, RPL36, RPL36AL, RPL37, RPL37A, RPL38, RPL39, RPL41, RPL5, RPLP1, RPS12, RPS13, RPS15A, RPS21, RPS23, RPS24, RPS25, RPS26, RPS27, RPS27A, RPS27L, RPS28, RPS29, RPS3, RPS3A, RPS7, RPS8, RSPO3, RTN4, RTRAF, RUNX1T1, RYBP, S100A10, S100A13, S100A4, S100A6, S100A8, SAP18, SCP2, SEC61G, SEMA6A, SEMA6D, SESN3, SF1, SFPQ, SFRP1, SH3BGR, SH3KBP1, SHD, SIRAL2, SLC16A1, SLC2A3, SLC38A1, SLC38A2, SLC40A1, SLIRP, SMAD6, SMAD9, SMARCA5, SMIM30, SMPX, SMS, SNRPG, SNU13, SOD2, SORBS2, SORD, SOX4, SPEG, SPHKAP, SPINT2, SPTAN1, SPTBN1, SREK1IP1, SSR3, STMN1, STT3B, STXBP6, SYNE1, TAFA4, TAGLN, TBC1D4, TBCA, TBX2, TCAP, TCEA3, TECRL, TGFB2, TGM2, THBS1, THSD7A, TIMM8B, TIMP2, TMEM14C, TMEM176A, TMEM176B, TMEM258, TMEM47, TNFRSF19, TNNC1, TNNI1, TNNI3, TNRC6B, TOMM7, TP53I3, TPI1, TPT1, TRH, TRIM55, TRIM9, TRMT112, TSPAN7, TTC3, TTN, TUBA1A, TUG1, TXN, UBB, UBE2E1, UBE2E2, UBL5, UQCRB, USP9X, VCAN, VCL, VMP1, WNK2, WNT5B, WSB1, XPO1, XPR1, XRCC4, YAP1, YPEL2, YWHAZ, ZFAND5, ZFP36, ZFP36L1, ZMAT3, ZMYM2, ZNF207, ZNF462

Column: 41467_2023_36764_MOESM9_ESM.xls-Cluster_1_vs_cluster_4-Unnamed_0
Caption: showing that transcriptional differences between ventricular CMs located in the LV vs. RV are subtle25,2**6**  Supplementary Data 6
Genes (468): A2M, ABCA1, ACOT11, ACOT13, ACTA2, ACTB, ACTG1, ACTN1, ACTN2, ACTR3, ADAM23, ADAMTS19, ADAMTS6, AGL, AHNAK, AK4, AKAP12, ALB, ALDOA, AMOTL1, ANAPC16, ANK3, ANXA2, ANXA3, ANXA6, AP1S2, APOBEC2, APP, ARF5, ARHGAP5, ARLN, ARMCX3, ATOSA, ATP1B1, ATP2A2, ATP5F1C, ATP5IF1, ATP5MK, ATP5PD, ATXN1, B2M, B3GALT2, BLTP1, BNIP3, BNIP3L, BST2, BTG2, BZW1, C12orf75, C1orf105, C1orf21, C5orf24, C6orf62, C7, CADPS, CALM3, CAMK2D, CAPN2, CAPZA1, CAPZA2, CAV1, CAV2, CAVIN3, CBX6, CCT2, CDH2, CEBPD, CGNL1, CHRM2, CKB, CKM, CKMT2, CLIC4, CLTC, CLU, CMC1, CNRIP1, COL11A2, COL1A2, COX17, COX4I1, COX7B, CPE, CPVL, CRYAB, CSDE1, CSNK1A1, CSRP2, CSRP3, CTNNB1, CXCL12, CYB5A, DAD1, DARS1, DBI, DCBLD2, DDT, DDX17, DDX3X, DDX5, DES, DGKH, DGKI, DLD, DMD, DMKN, DOK6, DPY30, DUSP5, DYNLL1, DYNLT1, EDF1, EDNRA, EEF1A1, EEF1B2, EGR1, EHD3, EIF1, EIF1B, EIF3A, EIF4EBP1, EIF4G2, ENAH, ENO1, EPB41L3, ERBB4, EZR, FABP3, FABP5, FAM162A, FAM20A, FAM241A, FBN2, FGF18, FHL2, FITM1, FLNC, FLOT1, FNBP4, FOS, FSTL1, FXYD1, FZD1, GADD45A, GAPDH, GAS6, GHITM, GLRX, GPRIN3, GTF2I, GTF3C6, GUCY1A1, H1-0, H3-3A, HAND1, HAND2, HDAC2, HECTD2, HEPH, HHATL, HIF1A, HIGD2A, HLA-C, HNRNPH1, HNRNPU, HS2ST1, HS6ST2, HSP90B1, HSPA1A, HSPA5, HSPB1, HSPB8, HSPE1, ID2, ID3, IFI6, IFIT1, IFITM2, IFITM3, IGF2, IGFBP2, IGFBP5, IRS1, IRX4, ISG15, JUN, JUND, KANK1, KAT6B, KCNMB4, KCTD12, KRT18, KRT19, KRT8, LAMA2, LAMA4, LAMC1, LAPTM4B, LDB3, LDHA, LEFTY2, LGALS3BP, LIMS2, LMNA, LMO4, LRRC10, LRRC49, LRRC75A, LTBP1, MACROH2A1, MANF, MAP1B, MAP3K20, MASP1, MAT2A, MB, MCC, MCTS1, MDH1, MDK, ME1, MEF2A, MEIS2, MFAP4, MGP, MGST3, MIB1, MICOS10, MID1IP1, MLLT1, MLLT11, MMP15, MOXD1, MPDZ, MRPL17, MRPL33, MT-CO1, MT-CO2, MT-CYB, MT-ND1, MT-ND2, MT-ND4, MT-ND6, MTCH1, MTUS1, MYBPC3, MYCBP2, MYH6, MYH7, MYH7B, MYL2, MYL3, MYL4, MYL9, MYOF, MYOZ2, MZT2A, NACA, NAP1L1, NARF, NDRG4, NDUFA11, NDUFA12, NDUFB3, NDUFB6, NDUFC2, NES, NFE2L1, NNT, NPM1, NPNT, NR4A1, NRP2, NUDT4, OBSL1, OGA, OLFML3, P4HB, PABPN1, PAIP2B, PALLD, PALM2AKAP2, PALMD, PBRM1, PCBP2, PDE4DIP, PDGFD, PDIA6, PDLIM1, PDLIM5, PEG10, PFN2, PGAM1, PGK1, PHACTR2, PITPNB, PKM, PKN2, PLAAT4, PLN, PLOD1, PLOD2, PLP2, PLPP3, PLS3, PLSCR1, PNRC1, POPDC1, PPIA, PPP1CB, PPP1R12B, PPP1R13B, PPP1R14C, PPP1R3A, PRDX4, PRNP, PROS1, PRSS35, PSMB9, PSME1, PSME2, PTEN, PTP4A3, PYGL, QDPR, RAB3IP, RABGAP1L, RACK1, RASSF3, RBBP4, RBFOX1, RBIS, RBM20, RBMS3, RBX1, RCAN2, REEP3, RNF8, RPL10, RPL10A, RPL12, RPL13A, RPL14, RPL15, RPL18A, RPL21, RPL22L1, RPL23A, RPL24, RPL26, RPL27, RPL29, RPL30, RPL31, RPL32, RPL36A, RPL38, RPL5, RPL6, RPL9, RPLP1, RPS10, RPS13, RPS14, RPS15A, RPS18, RPS23, RPS24, RPS25, RPS27, RPS27A, RPS27L, RPS29, RPS3, RPS3A, RPS6, RPS7, RPSA, RRAD, RYBP, S100A4, S100A6, SAMTOR, SAP18, SEC63, SELENOK, SEMA6A, SEMA6D, SERPINF1, SFRP1, SH3BGR, SH3KBP1, SH3RF2, SLC16A1, SLC16A3, SLC38A1, SLC40A1, SLC4A3, SMARCA5, SMPX, SNU13, SOCS3, SOD2, SOD3, SORD, SOX11, SOX4, SPHKAP, SPINT2, SPTAN1, SQSTM1, SSR3, STING1, STK26, STMN1, STT3B, STXBP6, TACC2, TBC1D4, TCAP, TCEA3, TCEAL9, TECRL, TGFB2, TGFBR2, TGM2, TIMP2, TMEM14C, TMEM176A, TMEM176B, TMEM47, TNFRSF19, TNNC1, TNNI1, TNRC6B, TOP2B, TPI1, TPT1, TRDN, TRIM55, TSPAN18, TSPAN7, TSPAN9, TTN, TUBA1B, TUG1, TXN, TXNIP, UBB, UBE2E1, UBR4, UQCRB, VCAM1, VCAN, VCL, VDAC2, WDR72, WNK2, WSB1, XBP1, XRCC4, YBX3, YWHAE, ZFAND5, ZFP36L1, ZMAT3, ZMYM2, ZNF207

Column: 41467_2023_36764_MOESM9_ESM.xls-Cluster_1_vs_clusters_0_2_3_4-Unnamed_0
Caption: showing that transcriptional differences between ventricular CMs located in the LV vs. RV are subtle25,2**6**  Supplementary Data 6
Genes (327): A2M, ABCA1, ACOT11, ACOT13, ACTA2, ACTB, ACTG1, ACTN1, ADAM23, ADAMTS19, ADAMTS6, AGL, AHNAK, AK4, AKAP12, AKR1B1, ALB, ALCAM, AMOTL1, ANK3, ANXA2, ANXA3, ANXA6, APOBEC2, ARLN, ATP1B1, ATP2A2, ATP5MK, ATP5PD, ATXN1, B2M, BEX1, BNIP3, BST2, BZW1, C12orf75, C1orf105, C7, CAPN2, CAPZA1, CAPZA2, CAV1, CAVIN3, CCT2, CD36, CDH2, CGNL1, CHRM2, CKB, CKMT2, CLIC4, CLTC, CLU, CNRIP1, COBLL1, COL1A2, COL2A1, COL3A1, COL4A6, COX17, COX4I1, COX5A, COX6A2, COX7B, COX8A, CPE, CRYAB, CSDE1, CSRP2, CSRP3, CTNNB1, CYB5A, DAB1, DAD1, DBI, DCBLD2, DDX17, DDX3X, DES, DMD, DMKN, DOK4, DOK6, DYNLL1, EDNRA, EEF1B2, EGR1, EGR3, EHD3, EIF1B, EIF4EBP1, EIF4G2, EMP2, ENAH, ENO1, EPB41L3, ERBB4, FABP3, FAM162A, FAM20A, FAM241A, FAT3, FBN2, FGF18, FHL2, FIGN, FITM1, FNBP1L, FNBP4, FNIP2, FOS, FREM2, FSTL1, FUS, G0S2, GADD45B, GAPDH, GJA1, GNG11, GPC6, GPRIN3, GSTO1, GUCY1A2, GYPC, HACD1, HAND1, HECTD2, HHATL, HIF1A, HIGD2A, HLA-C, HNRNPH1, HNRNPU, HRH2, HS2ST1, HS6ST2, HSP90B1, HSPA1A, HSPB8, HSPE1, ID2, ID3, IER2, IFITM2, IFITM3, IGF2, IGFBP5, IRS1, IRX4, ISG15, JUNB, KANK1, KAT6B, KCTD12, KLHL31, KRT19, LAMA4, LAMA5, LAMC1, LAPTM4B, LDHA, LMO4, LMOD2, LRRC10, LRRC49, MACROH2A1, MANF, MAP1B, MARCKSL1, MASP1, MAT2A, MB, MCC, MDK, MEF2A, MEIS2, MGP, MGST3, MICOS10, MOXD1, MPDZ, MRPL33, MT-ATP8, MT-ND3, MT-ND4L, MT-ND6, MTUS1, MYBPC3, MYCBP2, MYH6, MYH7, MYH7B, MYL2, MYL3, MYL4, MYL7, MYOZ2, NDUFA1, NDUFA11, NDUFA12, NDUFB3, NDUFC2, NNT, NPNT, NR4A2, NRP2, NUDT4, OBSL1, OLFML3, PABPN1, PAIP2B, PALLD, PALM2AKAP2, PCBP2, PDGFD, PDLIM1, PDLIM5, PEG10, PFN2, PGK1, PHACTR2, PLAAT4, PLN, PLS3, PLXDC2, PPP1CB, PPP1R12B, PPP1R14C, PPP1R3A, PPP2R3B, PRDX1, PRDX4, PRNP, PRSS35, PSMB9, PSME1, PTEN, PYGL, RAB3IP, RABGAP1L, RBFOX1, RBIS, RBM20, RBM38, RBMS3, RCAN2, REEP3, RPL21, RPL22L1, RPL23A, RPL26, RPL27, RPL30, RPL31, RPL32, RPL38, RPL39, RPL9, RPLP1, RPS10, RPS13, RPS15A, RPS23, RPS24, RPS25, RPS27, RPS27A, RPS29, RSPO3, RTRAF, S100A10, S100A4, S100A6, S100A8, SAP18, SCP2, SEMA5A, SEMA6D, SESN3, SFRP1, SH3BGR, SH3KBP1, SLC16A3, SLC38A1, SMPX, SNU13, SORD, SOX11, SOX4, SPHKAP, SSR3, STMN1, STT3B, SYNE1, TBC1D4, TCAP, TECRL, TGFB2, TGM2, TIMP2, TMEM176B, TMEM47, TNFRSF19, TNNC1, TNNI1, TNNI3, TNRC6B, TOMM7, TPI1, TPT1, TRDN, TRIM9, TSPAN7, TXN, UBE2E1, UQCRB, VCAN, VCL, VMP1, WNK2, WSB1, XRCC4, YWHAE, ZFP36L1, ZMAT3, ZMYM2, ZNF207
